Paper: PMC6661779
Source: Rummagene, which extracts columns of genes from supplementary tables. Genes are given as human symbols even where the study used another organism, and not in the table's order.

Column: 13065_2019_Article_568.nxml--Target-class_A
Caption: models (ID 3pp0) of 1 is 0.5067, and this pharmacophore corresponding receptor tyrosine-protein kinase erbB**2**  Target fishing results of the new compounds (1–3) isolated from Tirpitzia sinensisERBB2IRAK4LCKJAK2MAPK14MMP-12
Genes (6): LCK, JAK2, MAPK14, ERBB2, MMP12, IRAK4
